Source: Rummagene, which extracts columns of genes from supplementary tables. Genes are given as human symbols even where the study used another organism, and not in the table's order.

Genes (40): ADAM22, AHSP, ANK3, CA1, CAND2, CCDC136, CHRNA1, CLEC9A, CMA1, COL9A1, CTSE, CXCR6, CYP4F12, DNASE1L3, EPB42, FAM178B, FBXO43, FSTL4, GPC3, GYG2, HBA2, HBB, HLA-DOB, HLA-DQB2, ITLN1, KLF1, KRT72, LTA, MKRN3, NOX3, PBK, PKLR, RIBC2, SHCBP1L, SLC16A9, SLC35D3, TCF15, TSPAN10, UBASH3A, VCAM1
Column: ADVS-11-2401415-s001.pdf-3-Unnamed_2; ADVS-11-2401415-s001.pdf-4-Unnamed_2

Genes (38): AMPH, APLN, CAND2, CD200, CD207, CD69, CDH1, CDRT4, CERS1, CNNM1, CRHBP, CYP2J2, EFCC1, EIF3CL, ENOX1, EPHA2, FCGBP, GCSAM, GPR17, IFI44, IFI44L, IFIT1, INA, KCNN1, KISS1R, KLHL30, KLRK1, LRRC43, LTA, MKRN3, MX1, NCR2, OAS2, OTOF, PLA2G4B, SDK2, TRIM6-TRIM34, ZNF132
Column: ADVS-11-2401415-s001.pdf-5-Unnamed_2; ADVS-11-2401415-s001.pdf-6-Unnamed_2

Genes (36): ACSBG2, CD200, CD207, CD69, CDRT4, CLDN1, CLIC3, CNTNAP3B, COLGALT2, DQX1, EFCC1, EGF, EPHA2, FCGBP, GALNT18, GLP2R, GPR17, HSPA1B, INA, KCNJ11, KISS1R, LPAR3, MT1H, MYH16, NCR2, OR2A7, OTOF, PRSS8, RIMBP3, RIMBP3B, TCP10L, TRIM6-TRIM34, UNC13A, ZBED6, ZBTB26, ZNF610
Column: ADVS-11-2401415-s001.pdf-7-Unnamed_1; ADVS-11-2401415-s001.pdf-8-Unnamed_1

Paper: PMC11558103
